Paper: PMC8566525
Source: Rummagene, which extracts columns of genes from supplementary tables. Genes are given as human symbols even where the study used another organism, and not in the table's order.

Column: 41598_2021_Article_939.nxml--Gene_symbol
Caption: to 6 organoids per group using a Qiagen RNAeasy mini kit (Qiagen catalog # 74**1**)  Taqman Gene Expression Assays for RT-PCR18sRPL37ACTIP2/BCL11BFOXG1MKI67PROX1RBFOX3/NEUNS100BSOX2TUJ1/TUBB3
Genes (6): MKI67 RPL37A SOX2 PROX1 S100B FOXG1
